Paper: PMC7862120
Gene lists read by software from the paper's tables and supplementary files (Rummagene). Names were converted to human gene symbols, whatever the organism studied; row order is not kept.

Column: Table_1.DOCX-3-Clinical-pathologic_data
Caption: least 500 cancer cells. Further details on the immunohistochemical methods are provided in the **Supplementary Material**  Click here for additional data file
Genes (5): AR, BCL2, EGFR, ERBB2, KRT14
